Paper: PMC8908635
Gene lists read by software from the paper's tables and supplementary files (Rummagene). Names were converted to human gene symbols, whatever the organism studied; row order is not kept.

Column: 40104_2022_684_MOESM14_ESM.xlsx-Hoja1-Unnamed_1
Caption: involved a decrease of 48.50 kg (P = 0.011) and 20.49 kg (P = 0.0**14**)  Additional file 14: Table S12. Genes mapping to goat chromosome (CHI) 2: 22–68 Mb region associated with inbreeding depression for milk yield at 210, 240 and 305 days (MY210, MY240 and MY305)
Genes (203): BZW1 CUL3 DNAH7 PTH2R STEAP3 CD28 WNT6 ICOS STK36 ANKRD44 WNT10A NIFK WDR12 CNTNAP5 GTF3C3 RAPH1 RNF25 DBI ABCB6 CTLA4 EN1 SERPINE2 PGAP1 STK16 TMBIM1 FARSB DES DOCK10 STRADB HECW2 TRAK2 SPEG CPO MAP2 BOLL NRP2 AAMP NDUFS1 VWC2L TMEM198 EPB41L5 BARD1 ASIC4 CFAP221 NBEAL1 CYP20A1 PTPRN CFLAR PECR NDUFB3 TSN GLI2 MOGAT1 COQ10B ICA1L TMEFF2 ABI2 CLASP1 TYW5 STAT1 CFAP65 METTL21A FZD7 KANSL1L DYTN FAM117B ATG9A CRYGC SPEGNB GLB1L PARD3B STAT4 CYP27A1 SF3B1 RESP18 HSPE1 AP1S3 BCS1L CNOT9 RETREG2 BMPR2 TMEM37 CCNYL1 CATIP FTCDNL1 VIL1 MYO1B USP37 ANKZF1 CNPPD1 CTDSP1 ACADL MREG SUMO1 PLCL1 CASP8 CRYBA2 CMKLR2 MARCHF4 TMEM237 RPE KCNE4 TNS1 ORC2 IGFBP5 ACSL3 IGFBP2 SLC39A10 NIF3L1 FAM124B ZNF142 ABCA12 OBSL1 SLC23A3 KLF7 CDK5R2 IHH INHA MPP4 MARCO FAM237A ARPC2 PAX3 NABP1 INSIG2 CRYGA XRCC5 EPHA4 PRKAG3 CAVIN2 RALB SCTR SLC11A1 FLACC1 ATIC ALS2 C2orf80 STK11IP TFCP2L1 CCDC93 DNPEP PTPN4 MAIP1 AOX1 KIAA2012 MYL1 NHEJ1 STK17B TUBA4A C1QL2 CLK1 NOP58 KCTD18 SGO2 C2orf69 TMEM185B SLC4A3 SCG2 GLS PNKD UNC80 CDK15 CCDC150 INHBB ZDBF2 CHPF TMEM177 DNAJB2 TTLL4 TMEM169 MARS2 PPIL3 SMARCAL1 PIKFYVE GMPPA TNP1 CARF LANCL1 ADAM23 PLEKHM3 ZFAND2B DDX18 C2orf76 MDH1B RFTN2 FASTKD2 MRPL44 CXCR1 CPS1 SATB2 FN1 HYCC2 FEV IKZF2 SGPP2 EEF1B2 FZD5 PLCD4 CREB1 HSPD1 INO80D SPATS2L GPBAR1

Column: 40104_2022_684_MOESM6_ESM.xlsx-Hoja1-Unnamed_1
Caption: scattered on 20 goat chromosomes (CHI), i.e. CHI 1–8, 11, 13–18, 20, 21, 24, 2**6**  Additional file 6: Table S4. Genes mapping to regions consistently identified as ROH hotspots and regions with high homozygosity
Genes (41): STK17A POLD2 PPIA SRI POLM H2AZ2 NUDCD3 ADCY1 AEBP1 IGFBP1 MYO1G ZMIZ2 STK31 STEAP2 BLVRA DDX56 ZNF804B CFAP69 CCM2 NPC1L1 PURB OGDH TNS3 HUS1 HECW1 GTPBP10 YKT6 FASTKD4 FAM221A ADAM22 STEAP1 CAMK2B TMED4 MYL7 RAMP3 STEAP4 IGFBP3 GCK NACAD COA1 TEX47

Column: 40104_2022_684_MOESM6_ESM.xlsx-Hoja2-HECW1
Genes (36): TMED4 ZNF804B AEBP1 FAM221A POLM TEX47 OGDH STEAP4 PURB POLD2 ADAM22 DDX56 ADCY1 MYO1G STK17A SRI NUDCD3 HUS1 NPC1L1 NACAD TNS3 RAMP3 MYL7 CFAP69 H2AZ2 IGFBP1 ZMIZ2 GCK STEAP2 GTPBP10 CAMK2B IGFBP3 FASTKD4 YKT6 COA1 STK31

Column: 40104_2022_684_MOESM10_ESM.xlsx-Hoja1-Unnamed_1
Caption: The natural logarithmic transformation of the somatic cell count divided by **10**  Additional file 10: Table S8. Genes mapping to goat chromosome (CHI) 8 (37–56 Mb and 75–93 Mb) and 25 (0.082–7 Mb and 21–28 Mb) regions associated with inbreeding depression for the natural logarithm of the somatic cell count divided by 1000 (lnSCC)
Genes (450): MYORG PDCD1LG2 CKS2 LAT CAVIN4 CALN1 PRR14 PRR35 KCTD13 ZNF646 INSL6 ARMC5 ASPHD1 RPL3L KANK1 HAGH TSR3 NHERF2 NINJ1 SPSB3 JPT2 RPS2 ANTKMT CDC37L1 UQCC4 UBQLN1 RMI1 ECI1 RORB CIAO3 FBP2 ZNF213 BICDL2 TELO2 MAPK3 FAM240B CTSV UBAP2 MSANTD3 GTF3C1 OGN ABHD17B GNPTG VLDLR TUFM SRCAP SETD1A BCL7C SLC28A3 HS3ST6 BAIAP3 MEIOB ZNF598 C1QTNF8 ZNF174 ARID3C APBA1 NUPR1 PGM5 GCNT1 SH2B1 DECR2 LCMT1 ZNF629 NAGPA ZNF48 DCTPP1 IFT140 RHOT2 CLDN6 MCRIP2 PPP4C OSTF1 SUSD3 GALT MAPK8IP3 ALDOA PIP5K1B WNK2 C9orf40 TMEM219 DIRAS2 AK3 UBE2R2 NUPR2 DNASE1L2 VKORC1L1 ASPN CCL27 NOL8 AOPEP SRRM2 IDNK XPO6 SLC5A11 C16orf89 SPATA6L ZNF263 ALDH1A1 STX1B HCFC1R1 ZNF367 LILRB1 TNRC6A RAB26 SMC2 SRL CCL21 GLYR1 UBN1 ARHGDIG CAPN15 QPRT ALDOB CLN3 SEPTIN14 ERMP1 ZG16 BRICD5 TBX6 SLC1A1 E4F1 PTAR1 FBXW12 RABGEF1 GLIS3 TMC1 RIC1 MLANA CEP78 CARD19 TMEM252 GNAQ SEPHS2 OR2C1 KIF22 SPIN1 ISCA1 PGP PLPPR1 YPEL3 DNAJA3 PKMYT1 DOCK8 NAA35 ITGAX VPS13A SMARCA2 ZNF689 ZNF75A APOBR RNF40 ITGAM SOX8 MLST8 S1PR3 KATNIP TMEFF1 RNF151 KIF27 ANKS3 IL21R LUC7L FBXL16 THOC6 PRRT2 FRMD3 CRAMP1 NUDT16L1 IL11RA INO80E NME4 FLYWCH1 FOXD4 HABP4 CFAP119 NTN3 PTPDC1 FAM120A CLDN9 BARX1 BAAT CHCHD2 SUMF2 CACNA1H PHKG1 TGFB1I1 PTCH1 NFIL3 ARHGAP17 KAT8 SPTLC1 ASL PHKG2 KCTD5 PRSS33 NTHL1 SEPTIN1 PTX4 KDM4C PHF2 HBQ1 FXN GDA SIGMAR1 GAS1 MGRN1 DNAAF8 HBM CFAP95 RUSF1 CEMIP2 KCTD7 CDK20 DOC2A TLE4 HSD17B3 GUSB MAZ NMRAL1 CCL19 PDPK1 PIGQ RASEF CCT6A ABCA3 GLIS2 KLF9 MPG RBFOX1 CNTFR JAK2 TRPM3 GNG13 DAPK1 PAQR4 ZNF668 PRUNE2 AQP8 RANBP6 UBAP1 CD19 CTF1 CCDC154 SLC35D2 MAMDC2 SEC14L5 SNRNP25 TLCD3B NAA60 PSPH NUDT2 PLPP6 NSMCE1 RGS11 DMRT1 DCAF12 SGF29 CASKIN1 C9orf85 FBXL19 NOXO1 SPMIP6 PDIA2 TRAF7 TFAP4 KCNV2 HMOX2 COX6A2 CARNMT1 NIPSNAP2 FUS QNG1 MRPS34 HSD3B7 TPD52L3 CHTF18 RNF20 AHSP IARS1 UHRF2 FGD3 KREMEN2 ORAI3 PUM3 ZNF484 WFIKKN1 METTL26 UBALD1 ZSCAN10 IL27 MVP MSRB1 GRIN3A IGFALS SYK SLX4 TRAP1 AUH UNKL TSC2 HNRNPK ATP6V0C RFX3 CDIPT BOLA2B TMEM204 FOXB2 STUB1 ZNF782 LMF1 NME3 PRSS27 CORO1A SLX1A NHLRC4 CACNG3 VKORC1 DMRT2 CTSL METRN PAGR1 AGTPBP1 NFATC2IP RFK TEDC2 CDC14B ITGAL ALG1 SHC3 FANCC FAM234A TRPM6 SPNS1 NPRL3 PRKCB GLDC PLGRKT PAM16 TMEM265 ATP2A1 NDUFB10 CD274 MRPL28 C16orf54 RHBDF1 ZNF205 CD2BP2 RAB11FIP3 NXNL2 DCTN3 MMP25 PRSS22 ITGAD TAOK2 PYCARD ROGDI PPL AXIN1 PRSS36 PRSS8 SEMA4D FAM219A BCKDK IPPK FLYWCH2 GNA14 SSTR5 TBL3 GSG1L TUT7 JMJD8 PKD1 WDR24 KIF24 NTRK2 TBC1D10B RCL1 BICD2 RPP25L CDIP1 CRCP STX4 SBK1 DMRT3 ROR2 IL33 ZNF189 RABEP2 EEF2KMT FAHD1 DNAI1 ECM2 ZKSCAN2 GOLM1 PCSK5 GDPD3 TMEM248 ZNF771 KDM8 MRPL50 GKAP1 SEPTIN12 PSAT1 ZFAND5 POLR3K RPUSD1 SYNGR3 ZNG1A TIGD7 PGAP4 SLC5A2 IFT38 RHBDL1 HIRIP3 MYL11 IL4R ATXN2L NMRK1 ENHO SEZ6L2 CCNF ERCC6L2 TRIM72 SECISBP2 ZNF768 BRD10 WDR90 ANXA1 TNFRSF12A C16orf90 PRXL2C TPST1 PGAP6 HAGHL CLCN7 VASN RBBP6 NUBP2 OMD GFER CREBBP UBE2I PRSS53 ADCY9 SBDS DNASE1 GADD45G NLRC3 RAB40C
